Paper: PMC6257554
Gene lists read by software from the paper's tables and supplementary files (Rummagene). Names were converted to human gene symbols, whatever the organism studied; row order is not kept.

Column: medi-97-e13117-s003.xlsx-Sheet1-Unnamed_12
Caption: Supplemental Digital Content
Genes (90): POTEJ, DTL, TFAP2E, CLEC16A, AOX1, RCOR1, CLUH, POTEI, ADGRL1, GPR132, EXPH5, ARHGEF17, ANKFY1, CRISPLD2, ZFHX3, GPR50, MAP3K9, SPATA20, PIWIL2, TBR1, OR8D4, ZNF711, CAMKMT, PAK4, TAOK2, TEX44, RBM45, LYSET, TM4SF19, ZNF471, KRTAP5-6, SYNE1, LRRK2, MUC12, UBA1, GGT1, ERO1A, PKD2L1, PAAF1, SPIRE2, POLR3B, NUTM2F, ISG20L2, MYO10, RPGRIP1, OR9Q1, RPS6KA1, LRRK1, ASAP1, EPS8L2, MMP20, RNASEH2A, CD244, CHADL, DZIP1, TTC14, NFATC4, CD276, PPP1R12B, IFT172, ZNF595, DGKQ, CROCC, FAM186B, ME2, SLC22A7, GPKOW, PLEC, FOSB, TBCD, ASAP2, ZNF749, TRIP11, NBAS, TNIP1, KRT73, PCF11, ZNF717, LAMA4, MAML3, SEC16B, ZNF492, MAST2, CTTNBP2, BOD1L1, CEBPZ, HRNR, ABHD13, ARHGEF5, BHLHE22

Column: medi-97-e13117-s011.xlsx-Sheet1-Unnamed_12
Caption: Supplemental Digital Content
Genes (187): OR8U1, MAST2, MDN1, HRNR, POTEJ, LRRK2, LTK, CD276, MCF2L2, ZNF175, C1QTNF9, RADIL, ATP8A1, DUSP14, IFT172, KRTAP4-9, LACRT, ZNF595, CAMKMT, MYH13, NPTX1, KCNMB4, PRSS33, CTAGE4, TRIM64B, ARHGEF17, ANKFY1, SCAND1, LYSET, AFAP1L1, ERO1A, THOP1, OSCAR, ZNF705A, BHLHE22, CCDC54, TIGD1, EYS, TYW1B, RREB1, DFFB, C4A, ZNF717, TMEM165, TNFRSF9, DLC1, CTTNBP2, MMP20, NNT, ADAM15, ABHD13, BCAT2, FAM186B, SLC38A10, CCDC22, MSTO1, LARP1B, FOSB, GPAT2, TOP6BL, TMEM74B, FKBP15, SPATA20, CACNA1E, MYCBPAP, MFAP3, TAOK2, KRT74, SLC39A12, BBS9, RGPD4, WDR53, POTEM, CROCC, SPATA31A5, NYAP1, TSC2, AMDHD2, KRT1, FAM227A, PAAF1, RTN4, RCOR1, ADGRL1, ABCA4, SLC39A4, CLUH, ARRDC1, PHF23, TUBA8, SYNE1, MYO7A, DPM1, FAM20C, KRT73, KRTAP6-1, KPRP, CELSR2, CLSTN3, ARHGEF5, PLEC, CXXC4, LENG1, MUC4, FAM53C, RPLP0, TPM2, IGSF9, AOX1, SLC22A7, RPGRIP1, RNF123, GLA, TMEM70, ASAP1, SPDYE2B, SIN3A, NGDN, MST1R, TNIP1, MIA2, ST8SIA1, ZNF442, RAPGEF4, CCDC9, HPS1, MOV10L1, KDM4A, MPPED1, TTN, CHADL, TIMMDC1, ABCC10, POTEI, NUTM2F, IGHMBP2, AHNAK2, BASP1, ENTPD2, FAT4, TRIOBP, SLC23A3, OR11H12, ANKRD20A1, EPN2, SLCO4A1, FILIP1L, IZUMO2, EPGN, SMURF2, EXOC8, SUCO, GRK2, HECA, GPKOW, MRPL20, PAK4, WDFY4, ANK1, POLR3B, RGS16, FMNL3, POLR1A, ISG20L2, IRX5, CABIN1, CLEC16A, ELAPOR2, TRIM68, DGKQ, PTPRB, SSH1, SREBF1, IFNA4, SLC7A5, USH2A, JRKL, FOXD4L5, RBM45, PALB2, MUC5B, PARP1, ANKRD36, NUP93, ASAP2, PPP1R12B, NUDT12

Column: medi-97-e13117-s007.xlsx-Sheet1-Unnamed_12
Caption: Supplemental Digital Content
Genes (184): MEX3D, PLPPR3, SLC39A4, DGKQ, TNFRSF9, SREBF1, EXPH5, KPRP, ANK1, PAK4, AMDHD2, PHF23, MYO10, UBA1, FAM227A, KRTAP5-6, IGHMBP2, RPLP0, DUSP14, POLR3B, MATCAP2, DPM1, PAAF1, NUP93, ATP8A2, TRIOBP, ZNF175, CHADL, MUC12, TBCD, C1orf54, TAOK2, HPS1, MAP3K9, CCDC54, ASAP2, EYS, MSTO1, MYO7A, PLEC, IFT172, POLR1A, CCDC22, BOD1L1, TEX44, OR9Q1, MOV10L1, TMEM70, SPRY3, DFFB, PTPRB, BASP1, CD276, ARRDC1, TMEM165, TNIP1, FMNL3, CABIN1, RCOR1, SPIRE2, GPKOW, GPR50, WDR90, TPM2, POTEI, ZNF717, ISG20L2, SPATA20, BCAT2, MPPED1, TUBA8, CEBPZ, CXXC4, LAMA4, IZUMO2, ZNF41, HECA, CRISPLD2, ZNF595, AHNAK2, PKD2L1, MST1R, ITGB5, ADGRL1, NNT, EPN2, TMEM74B, NUTM2F, ARHGEF17, AWAT2, FAM186B, MUC4, ABHD13, ST8SIA1, RIN3, BMS1, HRNR, TFAP2E, ABCA4, ZNF471, CLEC16A, PPP1R12B, IFNA4, TBR1, TM4SF19, LRRC37A3, CTTNBP2, ARHGEF5, FILIP1L, POTEJ, CELSR2, JRKL, FOXG1, ZNF711, RNASEH2A, AFF2, ELAPOR2, RPGRIP1, OR8U1, TRIP11, FAT4, OSCAR, SCAND1, MCF2L2, KRTAP5-5, NUDT12, EXOC8, KLHL34, MMP20, KRT1, AOX1, PODN, MFAP3, RBM45, GPR132, ZMYM6, GRK2, RREB1, CAMKMT, CLUH, SLC7A5, ANKFY1, ZNF705A, SPATA31A5, ZFHX3, LYSET, LRRK2, SLC22A7, SLCO4A1, PIWIL2, RNF123, CD244, CLSTN3, MUC5B, BHLHE22, SLC23A3, KRT73, ZNF749, MAST2, TOP6BL, FAM86B1, FOSB, PPP1R9A, RGPD4, WDFY4, ERO1A, AFAP1L1, MIA2, EPGN, NFATC4, SLC39A12, GLA, WDR53, LRRK1, DZIP1, ASAP1, ABCC10, EPS8L2, POTEM, ATP8A1, SYNE1, PCF11, CROCC, SLC38A10

Column: medi-97-e13117-s010.xlsx-Sheet1-Unnamed_12
Caption: Supplemental Digital Content
Genes (105): PCDHA4, SPNS2, ME2, ECT2L, PRIM2, DNAJC18, A2ML1, ZNF492, ULBP2, SPRY3, TEKTIP1, IL9, STXBP5L, MYO1G, TOMM6, SPATA16, FAM133B, DTL, C4A, NBAS, KRTAP1-3, LRRC37A3, ZGRF1, LACTB, MDN1, DLC1, ACIN1, BSN, FAM86B1, C1orf54, NLRC5, PYGB, RIN3, CCDC9, AGPAT4, NBPF15, ACAA2, CHML, KANSL1L, CYP21A2, PLIN4, VCL, CASR, KIAA1671, INCENP, ZNF717, CHST12, BIRC6, LACRT, TBC1D3F, IRX5, IKBKG, SORCS2, SLC27A6, TAPBPL, ZFHX2, RPS6KA1, PRPF19, HYDIN, SEC22B, NRXN1, SEC16B, KNG1, CMTR2, MYCBPAP, VIM, MUC12, FLG, AASDH, IKZF2, HERC5, FAM86B2, PLXNA1, AKAP11, NANOS3, HSPB1, CTAGE4, GTF2E2, ZFP36L2, POTEM, TRIL, KRT74, FAM20C, NAGLU, ADGRF1, ZNF500, AIFM2, MPDZ, TNKS, MATCAP2, CFAP418, ATG9B, CNTNAP3B, ODF2L, GIMAP8, KIF1A, MYORG, ZBTB38, HRNR, CLN3, TIMM23, RNF115, LOXL4, DGKQ, BUB1

Column: medi-97-e13117-s009.xlsx-Sheet1-Unnamed_12
Caption: Supplemental Digital Content
Genes (181): CXXC4, FAM186B, BOD1L1, PAK4, FOSB, NFATC4, ATP8A1, AFAP1L1, MUC12, EPGN, ANKFY1, LAMA4, TOP6BL, RPLP0, MEX3D, POLR3B, TFAP2E, OSCAR, KLHL34, IFT172, OR9Q1, MSTO1, WDR90, BCAT2, TRIP11, RNF123, RCOR1, EPS8L2, MCF2L2, KRTAP5-5, PIWIL2, SPATA20, KPRP, SPATA31A5, PPP1R12B, RIN3, SLC38A10, NNT, DFFB, EPN2, SLC7A5, CTTNBP2, PLEC, BASP1, GLA, CD276, CAMKMT, TBCD, CELSR2, NUTM2F, ISG20L2, LRRK2, SYNE1, POTEM, CROCC, PODN, ARRDC1, ADGRL1, AWAT2, RBM45, MIA2, MAST2, CLUH, TNFRSF9, EYS, PTPRB, FAM86B1, WDR53, SLCO4A1, GPR132, ANK1, FAT4, SPRY3, ASAP2, POTEJ, ATP8A2, MYO10, TAOK2, KRT1, HECA, ZNF41, MUC5B, AFF2, PLPPR3, DPM1, ABCC10, LRRK1, RPGRIP1, AHNAK2, CHADL, HRNR, NUP93, AOX1, LYSET, PHF23, IZUMO2, TNIP1, CD244, FOXG1, TMEM165, POTEI, MST1R, FAM227A, ZNF705A, PCF11, ELAPOR2, GRK2, ZNF711, EXOC8, GPKOW, ITGB5, IFNA4, CLEC16A, CRISPLD2, DUSP14, ARHGEF5, SPIRE2, AMDHD2, MPPED1, TMEM70, KRT73, ZMYM6, MOV10L1, CEBPZ, RNASEH2A, ABHD13, ARHGEF17, DZIP1, TM4SF19, TMEM74B, ZFHX3, TUBA8, SLC39A4, TBR1, CABIN1, TRIOBP, PPP1R9A, BHLHE22, GPR50, ST8SIA1, SLC39A12, TEX44, MAP3K9, ZNF175, ABCA4, PAAF1, SCAND1, FMNL3, UBA1, BMS1, ERO1A, JRKL, CCDC22, TPM2, SREBF1, POLR1A, OR8U1, CLSTN3, SLC23A3, RGPD4, ZNF471, ZNF717, EXPH5, ASAP1, MYO7A, IGHMBP2, MMP20, SLC22A7, CCDC54, RREB1, KRTAP5-6, MUC4, ZNF749, MFAP3, DGKQ, NUDT12, PKD2L1, WDFY4, ZNF595, HPS1, FILIP1L

Column: medi-97-e13117-s006.xlsx-Sheet1-Unnamed_12
Caption: Supplemental Digital Content
Genes (373): SSH1, TOMM6, OSCAR, KDM4A, KRTAP6-1, WDR53, CEBPZ, USB1, POTEM, BCAT2, GPKOW, RIN3, NAV1, PPP1R12B, TUBA8, STXBP5L, C1orf54, SPDYE2B, PKD2L1, SIN3A, KRTAP5-5, MYCBPAP, MSTO1, IFT172, PALB2, FKBP15, NANOS3, AARS1, MYO7A, LOXL4, ASAP2, NPTX1, RCOR1, MAP3K9, CNTNAP3B, EPGN, EXOC8, CELSR2, GRK2, MATCAP2, FAM86B1, TRIP11, IGHMBP2, ODF2L, GPR50, PYGB, STOX1, TIMMDC1, KRTAP4-9, CHRNA6, TBC1D3B, BUB1, TTN, MPPED1, KPRP, DYNC2LI1, POTEJ, GLI2, PAK4, SPIRE2, ADGRL1, DYNC2H1, ZFHX2, TFAP2E, SPNS2, PCDHA4, LACRT, SPATA31A5, HSPB1, CFAP418, IFNA4, MYORG, NRXN1, ZNF41, KLHL34, TNIP1, CDAN1, AOX1, MCF2L2, PLEC, NNT, BHLHE22, C1QTNF9, IZUMO2, WDFY4, MYO1G, ECT2L, DFFB, CTTNBP2, RTL9, PARP1, LRRK1, SART3, ZNF500, PAAF1, SLC39A12, MYH13, LRRK2, ABCC12, FOXD4L5, GINS2, CHST12, OR2T33, CASR, MPDZ, PODN, ELAPOR2, HPS1, EYS, SUCO, NAGLU, HRC, EPN2, DNAJC18, SPRY3, FOSB, ENTPD2, KIF1A, ZNF711, WDR90, RAPGEF4, MDN1, TIGD1, AHNAK2, GLA, PPHLN1, OR8U1, USH2A, LYSET, NBPF15, SREBF1, DUSP14, PRSS33, SPATA16, IKBKG, ZBTB38, NUP93, TIMM23, ROGDI, CD276, ZNF175, HPR, ASAP1, FAM227A, SMURF2, TMEM74B, KCNMB4, HERC5, RBM45, CLUH, JRKL, CROCC, SLC39A4, SARM1, NEB, CXXC4, CACNA1G, MUC4, RNF115, TEX44, CIBAR2, A2ML1, SYNE1, ANKFY1, IRX5, EXPH5, ANKRD20A1, AFAP1L1, OR9Q1, ARRDC1, OR11H12, RNASEH2A, SCAND1, AGPAT4, TBCD, MAML3, FAM86B2, ADGRF1, TRIM64B, NLRC5, ANK1, THOP1, AFF2, PCF11, TNFRSF9, RGS16, CD244, TSC2, PEX5, ZNF721, ABCC10, LTK, GPAT2, ZNF471, MAST2, DZIP1, DRD4, ADAMTS19, BIRC6, ME2, TNKS, CMTR2, MUC5B, ZGRF1, SPATA20, CRKL, FMNL3, MST1R, NUDT12, NYAP1, ZFHX3, RPS6KA1, FAM133B, VIM, ERO1A, USP17L11, KNG1, IGSF9, DPM1, ST8SIA1, ZNF267, KRT74, RPGRIP1, CAMKMT, RGPD4, ZNF705A, ATP8A1, TYW1B, ROBO1, PIWIL2, ANKRD36, UBA1, ARID4A, SORCS2, CHML, TBC1D3F, HRNR, RTN4, LAMA4, GTF2E2, MFAP3, RPLP0, GIMAP8, TPM2, GPR132, FAT4, ATP8A2, KIF16B, ULBP2, MEX3D, ACIN1, BBS9, SLC27A6, PLPPR3, PHKG2, POTEI, DLC1, MRPL20, INCENP, TBR1, ZNF442, EPS8L2, MYO10, CCDC22, ETV2, KCNS3, KANSL1L, TNXB, SLC3A2, CCDC9, CABIN1, ATG9B, TTC14, PTPRB, ITGB5, AKAP11, MFSD11, CLSTN3, IFITM2, POLR1A, PIK3C2B, ABCA4, ZMYM6, HECA, PLIN4, TRIM68, RADIL, BOD1L1, PPP1R9A, SLC38A10, LARP1B, PRPF19, SEC22B, ZNF749, MMP20, CLN3, ISG20L2, ALG1, NFATC4, TRIOBP, FRG2C, GOLGA6L6, AMZ2, BSN, ARHGEF17, SH3BP4, PHF23, AMDHD2, TOP6BL, KIAA1671, FILIP1L, MRPL30, KRT73, POLR2J3, VCL, IL9, BASP1, SLC7A5, DTL, ZFP36L2, PRIM2, FAM53C, MUC12, MECP2, AASDH, KRT1, CCDC54, PIGT, CCDC3, ZBTB7C, SRRM2, CACNA1E, LACTB, ADAM15, KRTAP5-6, NGDN, OR8D4, PLXND1, C4A, TMEM70, LENG1, SEC16B, TAOK2, CHADL, MOV10L1, MIA2, FAM186B, BMS1, SLCO4A1, GGT1, AIFM2, TMEM165, CTAGE4, PLXNA1, POLR3B, IKZF2, CLEC16A, EPHX2, ACAA2, AWAT2, CYP21A2, TAPBPL, SLC22A7, ABHD13, HSPG2, RNF123, ZIM3, TTC21A, RREB1, TM4SF19, TEKTIP1, PCDHB7, SLC23A3

Column: medi-97-e13117-s008.xlsx-Sheet1-Unnamed_12
Caption: Supplemental Digital Content
Genes (89): ROGDI, PIGT, KRTAP5-6, STOX1, PIK3C2B, LAMA4, RADIL, SH3BP4, ZNF711, CHRNA6, NPTX1, SEC16B, RPS6KA1, TM4SF19, PEX5, AARS1, CCDC3, NBAS, USP17L11, EPS8L2, MRPL30, KRTAP1-3, EXPH5, FOXG1, ROBO1, DYNC2H1, FLG, MYO10, FAM20C, CACNA1G, PHKG2, SLC3A2, PCF11, HSPG2, ABCC12, TFAP2E, DYNC2LI1, UBA1, PKD2L1, ZNF492, MUC12, TEX44, TBCD, NFATC4, BOD1L1, DRD4, POLR2J3, CTAGE4, BBS9, RTL9, GOLGA6L6, GLI2, PIWIL2, HYDIN, CRKL, SSH1, SARM1, RNASEH2A, CEBPZ, TTN, ZNF471, TBR1, ZNF717, SPIRE2, MFSD11, DZIP1, SEC22B, GINS2, DTL, HRC, NEB, LRRK1, ME2, ALG1, HPR, OR9Q1, CDAN1, ZBTB7C, ZNF749, MAP3K9, FAM86B2, KRTAP4-9, GPR50, ZFHX3, ZNF442, TRIP11, CRISPLD2, ANKRD36, ADAMTS19

Column: medi-97-e13117-s004.xlsx-Sheet1-Unnamed_12
Caption: Supplemental Digital Content
Genes (202): TOMM6, SLC27A6, PLPPR3, HSPB1, BASP1, A2ML1, NRXN1, ZMYM6, CYP21A2, KIF16B, KRTAP5-5, FAM86B2, POTEM, NBPF15, FOXG1, GIMAP8, JRKL, MIA2, SLC39A4, MUC5B, PCDHA4, HERC5, ELAPOR2, SORCS2, RREB1, CELSR2, ECT2L, CCDC9, AFF2, WDFY4, SLC38A10, BSN, C4A, RNF115, HECA, NAGLU, KRTAP1-3, ZNF41, INCENP, IFITM2, POLR1A, EPN2, IGHMBP2, ZFHX2, TMEM165, AWAT2, ZNF705A, FAM227A, SCAND1, AIFM2, TNFRSF9, BMS1, SEC22B, EXOC8, ZBTB38, KPRP, RPLP0, KANSL1L, FLG, SLC7A5, MSTO1, MUC4, PRPF19, PLIN4, PPP1R9A, TRIL, LRRC37A3, GLA, WDR53, BUB1, HPS1, MEX3D, ARRDC1, KRT1, FRG2C, RNF123, SPNS2, SPATA16, PODN, BIRC6, CASR, ZGRF1, MPDZ, MYCBPAP, STXBP5L, KCNS3, SLC23A3, MST1R, ATP8A2, AMDHD2, LACTB, CTAGE4, MCF2L2, CIBAR2, PYGB, HYDIN, AKAP11, CLSTN3, MFAP3, IZUMO2, ZNF500, IL9, MYO1G, NUP93, GRK2, DFFB, SPATA31A5, VIM, DPM1, SPRY3, CLN3, CFAP418, ZFP36L2, ABCA4, SLCO4A1, ACAA2, EYS, AMZ2, CXXC4, TAPBPL, EPGN, FAT4, C1orf54, ZNF175, WDR90, KNG1, IKZF2, TBC1D3F, ZNF721, ODF2L, ST8SIA1, CHST12, PRIM2, DLC1, DNAJC18, MDN1, CMTR2, SREBF1, IFNA4, ABCC10, IKBKG, DUSP14, PCDHB7, AHNAK2, KRT74, IRX5, CNTNAP3B, MATCAP2, TIMM23, KIF1A, FILIP1L, NUDT12, ULBP2, TEKTIP1, TOP6BL, ETV2, AGPAT4, ANK1, TMEM70, CABIN1, OSCAR, AASDH, KLHL34, ADGRF1, FMNL3, TNKS, ATP8A1, NNT, CCDC22, LACRT, NANOS3, KIAA1671, BCAT2, CCDC54, AFAP1L1, CHML, TMEM74B, FAM20C, TRIOBP, VCL, PLXNA1, MPPED1, ACIN1, MYO7A, NLRC5, FAM86B1, FAM133B, PTPRB, RIN3, USB1, RGPD4, TPM2, MOV10L1, LOXL4, ATG9B, OR8U1, ITGB5, TUBA8, SLC39A12, MYORG, GTF2E2, PHF23

Column: medi-97-e13117-s001.xlsx-Sheet1-Unnamed_12
Caption: Supplemental Digital Content
Genes (115): TMEM74B, NBPF15, WDR53, KNG1, RNF115, HPS1, ZNF705A, EXOC8, PYGB, NLRC5, TPM2, ATG9B, LOXL4, TEKTIP1, VCL, ZNF492, PCDHB7, BIRC6, CELSR2, ARHGEF5, DNAJC18, CTAGE4, SLC39A12, USB1, NBAS, ACIN1, SEC22B, ODF2L, MYCBPAP, CYP21A2, DGKQ, ZNF721, AMDHD2, MUC4, POLR1A, OR8U1, MSTO1, FAM227A, OSCAR, KIF1A, KIF16B, TOMM6, DUSP14, ZNF717, IGHMBP2, EPN2, MPPED1, CXXC4, RIN3, HECA, NRXN1, GRK2, CIBAR2, RNF123, MATCAP2, CFAP418, TNKS, ANK1, CLSTN3, BCAT2, DPM1, FILIP1L, FAT4, NANOS3, SPRY3, MYO7A, ETV2, TIMM23, ABCA4, TUBA8, AHNAK2, MCF2L2, NUTM2F, RPLP0, TBC1D3F, ZFHX2, A2ML1, PHF23, AGPAT4, NNT, NAGLU, TAPBPL, IFITM2, VIM, CRISPLD2, TOP6BL, CASR, FMNL3, ST8SIA1, BSN, GIMAP8, WDFY4, SLCO4A1, SLC27A6, CCDC54, TMEM165, MYORG, BASP1, ZNF595, AKAP11, FAM86B2, MPDZ, PCDHA4, SLC39A4, ZBTB38, MYO1G, CLN3, PRPF19, SPATA16, SREBF1, GTF2E2, SLC38A10, AIFM2, ZFP36L2, AASDH

Column: medi-97-e13117-s002.xlsx-Sheet1-Unnamed_12
Caption: Supplemental Digital Content
Genes (185): GPAT2, THOP1, SEC16B, IGSF9, RTN4, PAAF1, RPS6KA1, PCF11, HSPG2, TNIP1, SPDYE2B, RNASEH2A, ZIM3, HRC, NGDN, GPR50, SLC3A2, SLC22A7, LARP1B, ZFHX3, TBCD, MMP20, TTN, RPGRIP1, PLXND1, ABHD13, TIGD1, DZIP1, GINS2, CD276, MRPL30, FAM186B, BOD1L1, NAV1, UBA1, USP17L11, ROBO1, EXPH5, LAMA4, SSH1, PPHLN1, TEX44, PIWIL2, LRRC37A3, EPS8L2, PHKG2, ENTPD2, TRIM68, TNXB, LRRK2, CROCC, SH3BP4, CEBPZ, CHADL, NFATC4, NEB, MUC12, FOXD4L5, SYNE1, RBM45, CCDC3, SIN3A, STOX1, OR2T33, FLG, ARID4A, NPTX1, ABCC12, NYAP1, ALG1, TIMMDC1, TBC1D3B, ROGDI, KRTAP1-3, BBS9, GLI2, C1QTNF9, ASAP1, MAML3, SART3, POTEJ, ARHGEF17, SARM1, ZNF471, POLR3B, PLEC, MRPL20, MYH13, POLR2J3, PALB2, KRTAP5-6, TYW1B, TRIM64B, ZNF267, PAK4, AOX1, ASAP2, USH2A, LENG1, ISG20L2, PPP1R12B, ME2, AARS1, ANKRD20A1, KRTAP6-1, CHRNA6, SRRM2, SUCO, ZNF442, TRIL, MYO10, LTK, CACNA1E, BHLHE22, GGT1, TBR1, IFT172, TM4SF19, SPIRE2, CLEC16A, FAM53C, PEX5, MAP3K9, PIGT, FOSB, ADAM15, KRT73, CRKL, PIK3C2B, KCNMB4, MECP2, CD244, MAST2, DRD4, OR8D4, PRSS33, KRTAP4-9, GPR132, KDM4A, TAOK2, ZBTB7C, SMURF2, OR9Q1, CACNA1G, TTC21A, DTL, DYNC2H1, RADIL, CAMKMT, CLUH, CTTNBP2, ZNF711, PKD2L1, TSC2, GOLGA6L6, HYDIN, ANKRD36, RAPGEF4, TRIP11, POTEI, LRRK1, FOXG1, SPATA20, HRNR, OR11H12, GPKOW, ADGRL1, RTL9, PARP1, CDAN1, ANKFY1, ADAMTS19, RCOR1, ZNF749, TFAP2E, FAM20C, LYSET, FKBP15, RGS16, MFSD11, TTC14, DYNC2LI1, ERO1A, EPHX2, HPR

Column: medi-97-e13117-s005.xlsx-Sheet1-Unnamed_12
Caption: Supplemental Digital Content
Genes (10): ZNF492, CRISPLD2, DGKQ, FAM20C, NBAS, ZNF595, HYDIN, NUTM2F, ZNF717, ARHGEF5

Column: medi-97-e13117-s012.xlsx-Sheet1-Unnamed_12
Caption: Supplemental Digital Content
Genes (190): LRRK1, CDAN1, PPP1R9A, BUB1, MYO1G, USB1, GTF2E2, TRIP11, MYO10, DYNC2H1, GPR50, SEC22B, KRTAP5-6, PKD2L1, HERC5, SEC16B, SPRY3, AKAP11, VIM, SPNS2, TBCD, DYNC2LI1, CD244, AWAT2, TFAP2E, LAMA4, NAGLU, DZIP1, KIAA1671, SART3, BMS1, MEX3D, PIGT, KLHL34, NBPF15, MPDZ, UBA1, PLXNA1, AGPAT4, PRPF19, PLXND1, PIK3C2B, PHKG2, GIMAP8, SRRM2, CASR, POLR2J3, AASDH, RIN3, DTL, ALG1, TEKTIP1, SH3BP4, VCL, NRXN1, SPIRE2, LOXL4, SARM1, MYORG, KIF1A, AFF2, ABCC12, MRPL30, ZNF471, HYDIN, ZMYM6, TBC1D3F, ATG9B, PRIM2, MFSD11, HRC, PCDHB7, AARS1, TAPBPL, HSPB1, TBR1, NFATC4, HPR, ZNF267, ITGB5, ZNF711, ARID4A, KRTAP5-5, ZFHX3, TNXB, RNASEH2A, IKBKG, CFAP418, USP17L11, ME2, WDR90, HSPG2, OR9Q1, ROGDI, NEB, ZNF749, BIRC6, TIMM23, NAV1, CCDC3, ACIN1, KANSL1L, HRNR, TTC21A, AIFM2, IKZF2, NLRC5, ADGRF1, BOD1L1, ZIM3, GOLGA6L6, CHML, STXBP5L, ZGRF1, PODN, CRISPLD2, CNTNAP3B, PEX5, CYP21A2, ULBP2, RPS6KA1, NANOS3, ROBO1, TNKS, PYGB, MECP2, CRKL, CHRNA6, ZBTB7C, FAM86B1, EXPH5, CLN3, KNG1, DRD4, POTEM, ZNF717, ODF2L, CMTR2, FAM133B, ADAMTS19, PLPPR3, ZFP36L2, CTAGE4, ZFHX2, DGKQ, TM4SF19, TEX44, ANKRD36, FAM86B2, PIWIL2, ATP8A2, MAP3K9, MUC12, TBC1D3B, PLIN4, TOMM6, SLC3A2, SORCS2, NBAS, GLI2, ECT2L, PCF11, SPATA16, GPR132, CHST12, INCENP, CACNA1G, GINS2, MYCBPAP, EPHX2, IL9, BSN, ACAA2, STOX1, LACTB, DNAJC18, ZNF41, PPHLN1, RNF115, ZNF492, MATCAP2, EPS8L2, PCDHA4, CEBPZ, SLC27A6, A2ML1, ZBTB38, ZNF500, RTL9, C1orf54
